Gene lists read by software from the paper's tables and supplementary files (Rummagene). Names were converted to human gene symbols, whatever the organism studied; row order is not kept.

Genes (6): ACTB, B2M, GAPDH, HPRT1, POLR2A, RPL27
Column: pone.0032265.pdf-7-Unnamed_0; pone.0032265.pdf-8-n_12_and

Paper: PMC3325221
